Paper: PMC4205933
Source: Rummagene, which extracts columns of genes from supplementary tables. Genes are given as human symbols even where the study used another organism, and not in the table's order.

Column: pgpm-7-297.nxml--PGx_gene
Caption: patient-targeted sections containing pharmacogenetic-related information, we identified nine themes in total related to pharmacogenetics (**Table 2**)  Summary of content analysis of 29 drug labels with PGx information in patient-targeted sectionsUse of genetic termsHLA-BEGFRBCR/ABL1DYPDHLA-B*15 2CYP2C19CYP2D6ALKG6PD, BRAFxG6PDERBB2, ESR1DPYDCFTRERBB25qLDLRCCR5HGPRTHCV genotypeBRAFPOLG, NAGS, CPS1, ASS1, OTC, ASL, ABL2
Genes (13): CFTR DPYD ALK ERBB2 CYP2C19 CYP2D6 BRAF LDLR HLA-B EGFR CCR5 HPRT1 G6PD
